Paper: PMC12238561 (part 5 of 17)
Source: Rummagene, which extracts columns of genes from supplementary tables. Genes are given as human symbols even where the study used another organism, and not in the table's order.

Column: 42003_2025_8460_MOESM2_ESM.xlsx-IDs_S09_CTRL_3h-Unnamed_5
Genes (1657): AACS, AARS1, ABAT, ABCC2, ABCD3, ABCE1, ABCF1, ABHD10, ABHD14B, ABI1, ABLIM1, ACAA1, ACAA2, ACACA, ACAD10, ACAD9, ACADM, ACADS, ACADSB, ACADVL, ACAT1, ACAT2, ACBD3, ACBD5, ACIN1, ACLY, ACO1, ACO2, ACOT8, ACOX1, ACP1, ACSF2, ACSL1, ACSL3, ACSL4, ACSL5, ACSS1, ACSS2, ACTB, ACTN1, ACTN2, ACTN4, ACTR1B, ACTR2, ACTR3, ACY1, ACY3, ADA, ADAM10, ADAM9, ADD1, ADD3, ADGRG7, ADH1C, ADH4, ADH5, ADK, ADSS2, AFDN, AFG3L2, AGFG1, AGMAT, AGPAT5, AGPS, AGR2, AGR3, AHCY, AHCYL2, AHNAK, AIFM1, AIMP1, AIMP2, AK1, AK2, AK3, AK4, AKR1A1, AKR1B10, AKR1C1, AKR1C3, AKR7A2, AKR7A3, ALB, ALDH16A1, ALDH18A1, ALDH1A1, ALDH1B1, ALDH2, ALDH3A1, ALDH3A2, ALDH6A1, ALDH7A1, ALDH9A1, ALDOA, ALDOB, ALDOC, AMPD2, ANP32A, ANP32B, ANPEP, ANXA1, ANXA10, ANXA11, ANXA13, ANXA2, ANXA3, ANXA4, ANXA5, ANXA7, AP1B1, AP1G1, AP1M2, AP1S1, AP2A1, AP2B1, AP2M1, AP3B1, AP3M1, APAF1, APEH, APEX1, API5, APMAP, APOA4, APOL2, APPL1, APRT, ARCN1, ARF3, ARF4, ARF5, ARFGAP2, ARFGAP3, ARHGAP1, ARHGAP17, ARHGAP18, ARHGDIA, ARHGEF16, ARL6IP5, ARL8B, ARPC1A, ARPC1B, ARPC2, ARPC3, ARPC4, ARPC5, ARRB1, ASL, ASPH, ASS1, ATAD3A, ATG16L1, ATIC, ATL3, ATOX1, ATP13A1, ATP1A1, ATP1B1, ATP1B3, ATP2A2, ATP2B4, ATP5F1A, ATP5F1B, ATP5F1C, ATP5F1D, ATP5IF1, ATP5ME, ATP5MG, ATP5PB, ATP5PD, ATP5PF, ATP5PO, ATP6V1A, ATP6V1B2, ATP6V1C1, ATP6V1D, ATRN, ATXN2L, BAX, BCAP31, BCAS1, BCL10, BDH1, BDH2, BKGD, BLVRB, BOLA2B, BPNT1, BSG, BTF3, BUB3, BZW1, C1QBP, C1orf116, CA13, CA2, CACYBP, CAD, CALB1, CALM1, CALML4, CALR, CALU, CAMK2D, CAMK2G, CAMSAP3, CAND1, CANX, CAP1, CAPG, CAPN1, CAPN2, CAPN5, CAPNS1, CAPRIN1, CAPZA1, CAPZA2, CAPZB, CARMIL1, CARS1, CASK, CASP3, CASP6, CAST, CAT, CBR1, CC2D1A, CCAR1, CCAR2, CCDC102B, CCDC47, CCDC6, CCT2, CCT3, CCT4, CCT5, CCT6A, CCT7, CCT8, CD2AP, CD46, CD59, CD63, CD82, CD9, CDC42EP4, CDC50A, CDH1, CDH17, CDHR2, CDK5RAP3, CDK9, CDKN2AIP, CDS1, CDV3, CEMIP2, CEP295, CES2, CFL1, CGN, CHCHD2, CHCHD3, CHGA, CHMP1A, CHMP4B, CHP1, CIAPIN1, CIB1, CKAP4, CKMT1B, CLCA1, CLCC1, CLIC1, CLINT1, CLIP1, CLMN, CLTA, CLTB, CLTC, CLUH, CMAS, CMBL, CMPK1, CNDP2, CNN2, CNN3, CNOT1, CNOT12, CNPY2, COA3, COA6, COASY, COG5, COL17A1, COMT, COPA, COPB1, COPB2, COPE, COPG1, COPS3, COPS4, COPS5, COQ3, COQ9, CORO1B, CORO1C, COTL1, COX4I1, COX5A, COX5B, COX6B1, COX6C, COX7A2L, COXFA4L3, CPD, CPNE1, CPNE3, CPOX, CPPED1, CPS1, CPT1A, CPT2, CRACD, CRAT, CRYBG1, CRYL1, CRYZ, CS, CSDE1, CSE1L, CSNK2A2, CSNK2A3, CSNK2B, CSRP1, CST3, CSTB, CSTF2, CTBP2, CTNNA1, CTNNB1, CTNND1, CTSB, CTSC, CTSD, CTSE, CTSS, CTSZ, CTTN, CUL3, CUL4A, CXADR, CYB5A, CYB5B, CYB5R1, CYB5R3, CYBRD1, CYC1, CYCS, CYFIP2, CYP27A1, CYP2C19, CYP2S1, CYP51A1, DAD1, DAP3, DARS1, DBNL, DCPH1, DCPS, DCTD, DCTN1, DCTN2, DCTN3, DCTPP1, DDAH1, DDAH2, DDB1, DDC, DDOST, DDRGK1, DDX1, DDX17, DDX21, DDX39B, DDX3X, DDX5, DDX6, DECR1, DEK, DENND4C, DFFA, DGKA, DHCR24, DHCR7, DHRS1, DHRS11, DHRS4, DHX15, DHX9, DIAPH1, DKC1, DLAT, DLD, DLG1, DLGAP4, DLST, DMBT1, DNAH3, DNAH8, DNAJA2, DNAJB1, DNAJB11, DNAJC10, DNAJC13, DNAJC3, DNAJC7, DNM1L, DNM2, DNPEP, DPM3, DPP3, DPP4, DPYSL2, DRAP1, DSC2, DSG2, DSP, DST, DSTN, DTYMK, DUSP3, DYNC1H1, DYNC1I2, DYNC1LI1, DYNC1LI2, ECH1, ECHS1, ECI2, EDC4, EEA1, EEF1A1, EEF1B2, EEF1D, EEF1G, EEF2, EFHD2, EFTUD2, EHD1, EHHADH, EIF1AX, EIF2S1, EIF2S2, EIF2S3, EIF3A, EIF3B, EIF3CL, EIF3E, EIF3F, EIF3H, EIF3I, EIF3J, EIF3L, EIF4A1, EIF4A2, EIF4A3, EIF4B, EIF4E, EIF4G1, EIF4G2, EIF4H, EIF5, EIF5A, EIF5B, ELAVL1, ELMOD2, ELOB, EMC1, EMC2, EML4, ENO1, ENO3, ENOPH1, ENSA, ENTPD5, EPB41L1, EPB41L2, EPB41L3, EPB41L4A, EPCAM, EPHX1, EPHX2, EPPK1, EPRS1, EPS15, EPS15L1, EPS8, EPS8L1, EPS8L2, EPS8L3, ERAP1, ERG28, ERGIC1, ERH, ERLIN2, ERO1A, ERP29, ERP44, ESD, ESYT1, ESYT2, ETF1, ETFA, ETFB, ETFDH, ETHE1, EWSR1, EXOC2, EXOC4, EZR, F11R, FABP1, FABP2, FABP5, FADS2, FAF2, FAM114A1, FAM120A, FAM162A, FAM3B, FAM3C, FAM3D, FARSA, FARSB, FASN, FBL, FBP1, FBXO2, FCGBP, FDFT1, FDPS, FDXR, FER1L6, FH, FHL2, FKBP2, FKBP3, FKBP4, FLII, FLNA, FLNB, FNDC3A, FUBP1, FUBP3, FUCA1, FUS, FXR2, G3BP1, G3BP2, G6PD, GAK, GALC, GALE, GALK1, GALM, GALNT1, GALNT3, GALNT7, GALT, GANAB, GAPDH, GARS1, GART, GATM, GBE1, GCLC, GCN1, GDA, GDI2, GDPD3, GET3, GFPT1, GFUS, GGCT, GHITM, GIPC2, GLB1, GLG1, GLO1, GLOD4, GLS, GLUD1, GMDS, GMPPB, GMPR2, GNA11, GNAI3, GNAQ, GNAS, GNB1, GNB2, GNPDA1, GNS, GOLGA4, GOLGB1, GOLM1, GOT1, GOT2, GPA33, GPD1L, GPD2, GPHN, GPI, GPS1, GPX1, GPX2, GPX4, GRB2, GRHPR, GRN, GRPEL1, GSK3B, GSN, GSPT1, GSR, GSS, GSTA1, GSTK1, GSTM1, GSTM3, GSTO1, GSTP1, GSTT1, GTF2I, GTPBP4, H1-0, H1-2, H1-5, H2AZ1, H2BC12, H3C12, H4C16, HACL2, HADH, HADHA, HADHB, HARS1, HDAC1, HDGF, HDHD5, HDLBP, HEBP1, HECTD3, HEPH, HEXA, HEXB, HGS, HIBCH, HID1, HINT1, HIP1R, HK2, HKDC1, HLA-A, HLA-C, HLA-DRB1, HMGA1, HMGB1, HMGB2, HMGCL, HMGCS1, HMGCS2, HMGN1, HMOX1, HMOX2, HNRNPA1, HNRNPA2B1, HNRNPA3, HNRNPC, HNRNPD, HNRNPDL, HNRNPF, HNRNPH3, HNRNPK, HNRNPL, HNRNPM, HNRNPR, HNRNPU, HNRNPUL1, HNRNPUL2, HOOK1, HP1BP3, HPGD, HPRT1, HSD17B10, HSD17B11, HSD17B12, HSD17B2, HSD17B4, HSD17B8, HSDL2, HSP90AA1, HSP90AB1, HSP90B1, HSPA1A, HSPA4, HSPA4L, HSPA5, HSPA8, HSPA9, HSPB1, HSPD1, HSPE1, HSPH1, HYOU1, IARS1, IARS2, IDE, IDH1, IDH2, IDH3A, IDH3B, IDH3G, IDI1, IGF2BP2, IGF2R, IGFBP2, IK, IL1RN, ILF2, ILF3, IMMT, IMPA1, IMPDH2, INF2, IPO4, IPO5, IPO7, IQGAP1, IQGAP2, IRF2BP2, IRGQ, ISOC1, IST1, ITGA6, ITGB1, ITGB4, ITLN1, ITPR3, IVD, JPT1, JPT2, JUP, KARS1, KHDRBS1, KHSRP, KIAA1217, KIF13B, KIF5B, KLC4, KPNA3, KPNB1, KRT1, KRT10, KRT18, KRT19, KRT2, KRT20, KRT6B, KRT7, KRT8, KRT9, KTN1, KYAT3, LACTB2, LAD1, LAMP1, LAMTOR1, LAMTOR2, LAP3, LARP4B, LARS1, LASP1, LBR, LDHA, LDHB, LETM1, LGALS2, LGALS3, LGALS3BP, LGALS4, LIMA1, LIN7C, LLGL2, LMAN1, LMNA, LMNB1, LMNB2, LMO7, LNPK, LOC102724023, LONP1, LPP, LRBA, LRP1, LRPAP1, LRPPRC, LRRC47, LRRC59, LRRFIP1, LSM6, LSM7, LSM8, LSR, LSS, LTA4H, LUC7L2, LUZP1, LY75, LYAR, LYPLA2, LYZ, LZIC, M6PR, MACF1, MACROH2A1, MACROH2A2, MANF, MAOA, MAOB, MAP2K1, MAP2K2, MAP2K3, MAP4, MAPK1, MAPK3, MAPRE2, MARCKS, MARCKSL1, MARK2, MARS1, MAT2A, MAT2B, MATR3, MAVS, MBOAT7, MCCC1, MCCC2, MCM2, MCU, MDH1, MDH2, ME1, MEP1A, MESD, METAP1, MIA2, MIF, MISP, MLEC, MME, MMUT, MOB1B, MOGS, MPI, MPST, MRPL1, MRPL12, MRPL19, MRPL4, MRPL43, MRPL44, MRPL50, MRPS22, MRPS23, MT-CO2, MTA2, MTAP, MTCH2, MTDH, MTHFD1, MTREX, MTTP, MUC1, MUC13, MUC17, MUC2, MUC3A, MVD, MVP, MYBBP1A, MYCBP, MYH14, MYH9, MYL1, MYL12B, MYL6, MYO15B, MYO18A, MYO1A, MYO1C, MYO1D, MYO1E, MYO5B, MYO6, MYO7B, MYOF, NAA15, NAMPT, NANS, NAPA, NAPRT, NARS1, NASP, NAXE, NCKAP1, NCLN, NDRG1, NDRG3, NDUFA10, NDUFA2, NDUFA5, NDUFA7, NDUFA8, NDUFA9, NDUFAB1, NDUFB1, NDUFB10, NDUFB5, NDUFC2, NDUFS1, NDUFS2, NDUFS3, NDUFS6, NDUFV1, NELFA, NENF, NFKB1, NHERF1, NHSL3, NIBAN1, NIBAN2, NIPSNAP1, NIPSNAP2, NME1, NME2, NMT1, NNT, NOMO1, NONO, NOP2, NOP56, NOP58, NPC2, NPEPPS, NPM1, NQO1, NSDHL, NSF, NSFL1C, NSUN2, NT5C3A, NUBP1, NUCB1, NUCB2, NUCLEOLIN, NUDC, NUDT5, NUMA1, NUMB, NUP133, NUP93, NUTF2, OAT, OCIAD1, OCIAD2, OGDH, OLA1, OLFM4, OPA1, OSBP, OTC, OTUB1, OXCT1, OXSR1, P4HA1, P4HB, PA2G4, PABPC1, PABPN1, PACSIN2, PAFAH1B1, PAICS, PAIP1, PAK1, PAK2, PAPSS2, PARK7, PARP1, PARP4, PBDC1, PCBP1, PCBP2, PCCA, PCK1, PCK2, PCMT1, PCNA, PCNP, PDAP1, PDCD10, PDCD4, PDCD6IP, PDE12, PDE1A, PDHA1, PDHB, PDIA3, PDIA4, PDIA5, PDIA6, PDLIM1, PDLIM2, PDLIM5, PDS5A, PDXDC1, PEBP1, PEPD, PEX11B, PEX14, PFAS, PFDN1, PFKFB2, PFKL, PFKP, PFN1, PGAM1, PGD, PGK1, PGLS, PGM1, PGM2, PGM3, PGP, PGRMC1, PGRMC2, PHB1, PHB2, PHGDH, PICALM, PIGR, PITPNB, PITRM1, PKM, PKP2, PKP3, PLAA, PLBD1, PLCB3, PLEC, PLEKHA1, PLEKHA7, PLEKHF2, PLIN3, PLOD1, PLOD2, PLOD3, PLPBP, PLS1, PLS3, PLXNB2, PML, PMM2, PMPCA, PMPCB, PMVK, PNN, PNP, PNPO, POF1B, POLR2A, POLR2B, PON2, POR, PPA1, PPA2, PPCS, PPIA, PPIB, PPID, PPIF, PPIL1, PPL, PPM1A, PPM1G, PPP1CB, PPP1R7, PPP2CB, PPP2R1A, PPP2R2A, PPP3CA, PPP4R1, PRDX1, PRDX2, PRDX3, PRDX4, PRDX5, PRDX6, PREP, PRKAG1, PRKAR2A, PRKCSH, PRKDC, PRPF19, PRPF3, PRPF40A, PRPF6, PRPF8, PRPS1, PRPSAP2, PRR15, PRRC1, PRRC2C, PRXL2A, PRXL2B, PSAP, PSAT1, PSMA1, PSMA2, PSMA3, PSMA4, PSMA5, PSMA6, PSMA7, PSMB2, PSMB4, PSMB5, PSMB6, PSMB7, PSMB8, PSMC1, PSMC2, PSMC3, PSMC4, PSMC5, PSMC6, PSMD1, PSMD10, PSMD11, PSMD12, PSMD13, PSMD14, PSMD2, PSMD3, PSMD4, PSMD5, PSMD6, PSMD7, PSMD8, PSME1, PSME2, PSPC1, PTBP1, PTER, PTGR1, PTPN11, PTPRF, PTRHD1, PUF60, PXN, PYCARD, PYCR1, PYCR2, PYGB, QARS1, QDPR, QPRT, QSOX1, RAB10, RAB11A, RAB1B, RAB27B, RAB2A, RAB35, RAB43, RAB5C, RAB6A, RAB7A, RABL3, RAC1, RACK1, RAD23B, RAD50, RALA, RALY, RAN, RANBP1, RANBP2, RANGAP1, RAP1B, RAP1GDS1, RAPH1, RARS1, RBBP4, RBM10, RBM14, RBM25, RBM4, RBM47, RBM8A, RBMX, RBP2, RCC1, RCC2, RCN1, RDH11, REEP6, REG4, RELCH, RETSAT, RHOA, RHOF, RHPN2, RNASET2, RNH1, RNPEP, ROCK2, RPIA, RPL10, RPL10A, RPL11, RPL12, RPL13, RPL13A, RPL14, RPL15, RPL17, RPL18, RPL18A, RPL19, RPL21, RPL22, RPL23A, RPL24, RPL26, RPL27, RPL27A, RPL28, RPL29, RPL3, RPL30, RPL31, RPL32, RPL35, RPL35A, RPL36, RPL36AL, RPL4, RPL5, RPL6, RPL7, RPL7A, RPL8, RPLP0, RPLP2, RPN1, RPN2, RPS10, RPS11, RPS12, RPS13, RPS14, RPS15A, RPS17, RPS18, RPS19, RPS2, RPS20, RPS21, RPS23, RPS25, RPS26, RPS27, RPS27A, RPS3, RPS3A, RPS4X, RPS5, RPS6, RPS6KA1, RPS6KA3, RPS6KB2, RPS7, RPS8, RPS9, RPSA, RRBP1, RRP12, RSL1D1, RTCB, RTN4, RTRAF, RUVBL1, RUVBL2, S100A10, S100A11, S100A14, S100A16, S100A4, S100A6, SACK1B, SACK1H, SACM1L, SAE1, SAFB, SAMHD1, SAMM50, SAR1B, SARNP, SARS1, SART3, SCARB2, SCCPDH, SCD, SCIN, SCP2, SCRIB, SCRN1, SDC1, SDCBP, SDF4, SDHA, SDHB, SEC11A, SEC13, SEC16A, SEC22B, SEC23A, SEC23B, SEC23IP, SEC24A, SEC24C, SEC31A, SEC61A1, SEC61B, SELENBP1, SEPTIN10, SEPTIN11, SEPTIN2, SEPTIN7, SEPTIN9, SERBP1, SERPINB1, SERPINB5, SERPINB6, SERPINH1, SET, SF3A1, SF3A3, SF3B1, SF3B2, SF3B3, SFN, SFPQ, SFXN1, SGPL1, SH3GL1, SH3GLB2, SH3KBP1, SHMT1, SHMT2, SHROOM3, SHTN1, SI, SKP1, SLC12A2, SLC16A1, SLC16A3, SLC25A1, SLC25A10, SLC25A13, SLC25A24, SLC25A3, SLC25A5, SLC25A6, SLC2A1, SLC3A2, SLC4A4, SLC5A1, SLC67A1, SLC6A8, SLK, SLMAP, SMARCA5, SMC3, SMIM24, SMS, SNAP23, SND1, SNRNP200, SNRNP40, SNRNP70, SNRPA1, SNRPB2, SNRPD2, SNRPD3, SNU13, SNX1, SNX12, SNX2, SNX3, SNX4, SNX6, SNX9, SOD1, SORD, SPAG9, SPCS2, SPINK4, SPINT1, SPTAN1, SPTBN1, SPTLC2, SQOR, SRC, SRI, SRP14, SRP54, SRP68, SRP72, SRP9, SRPRB, SRRM1, SRRM2, SRRT, SRSF1, SRSF2, SRSF3, SRSF5, SRSF6, SRSF7, SRSF9, SSB, SSBP1, SSH3, SSR1, ST13, STAT3, STAU1, STIP1, STK24, STK26, STK39, STMN1, STOML2, STRAP, STT3A, STT3B, STX7, STXBP2, STXBP3, STYXL2, SUB1, SUCLA2, SUCLG1, SUCLG2, SUGT1, SULT1A1, SULT1A3, SULT1C2, SUPT16H, SURF4, SWAP70, SYAP1, SYNCRIP, SYNGR2, SYPL1, TACSTD2, TAF15, TAGLN2, TALDO1, TARS1, TBC1D8B, TBCA, TBCB, TBL2, TCEA1, TCOF1, TCP1, TECR, TES, TF, TFAM, TFF1, TFF2, TFF3, TFG, TFRC, THEM6, THOC6, THRAP3, THUMPD1, TIAL1, TIMM44, TJP1, TJP2, TKFC, TKT, TLN1, TM9SF3, TM9SF4, TMA16, TMCO1, TMED10, TMED4, TMED5, TMED7, TMED9, TMOD3, TMPO, TMT1B, TMX1, TMX2, TNIK, TNPO1, TOGARAM1, TOM1, TOMM40, TOMM70, TOP1, TOR1AIP2, TP53I11, TP53I3, TPD52, TPD52L2, TPI1, TPM1, TPM3, TPM4, TPMT, TPP2, TPR, TPT1, TRA2B, TRAP1, TRIM25, TRIM28, TRIP11, TRIR, TRNT1, TSFM, TSG101, TSNAX, TSPAN8, TST, TTC38, TTLL12, TTN, TUBA1B, TUBA4A, TUBB, TUBB4B, TUFM, TWF1, TWF2, TXN, TXNDC12, TXNDC5, TXNL1, U2AF1, U2SURP, UBA1, UBA6, UBAP2L, UBE2K, UBE2L3, UBE2M, UBE2N, UBE2V2, UBR4, UBXN1, UFL1, UGDH, UGGT1, UGP2, UGT1A1, UGT2A3, UGT2B17, UGT8, UMPS, UNC45A, UPF1, UQCRB, UQCRC1, UQCRC2, UQCRFS1, UQCRH, USH1C, USO1, USP14, USP15, USP5, USP7, VAMP3, VAMP8, VAPB, VARS1, VASP, VAT1, VBP1, VCL, VCP, VDAC1, VDAC2, VDAC3, VIL1, VILL, VNN1, VPS13C, VPS28, VPS29, VPS35, VPS37B, VPS4B, VRK1, VSNL1, VWA5A, WAPL, WASHC2A, WASL, WDR1, WIPF2, WNK1, XPNPEP1, XPO1, XPO7, XRCC5, XRCC6, YAP1, YARS1, YBX1, YBX3, YES1, YLPM1, YTHDF2, YWHAB, YWHAE, YWHAG, YWHAH, YWHAQ, YWHAZ, YY1, ZFR, ZG16, ZMPSTE24, ZYX, ZZEF1

Column: 42003_2025_8460_MOESM2_ESM.xlsx-IDs_S10_SFD_C1_3h-Unnamed_5
Genes (1584): AACS, AARS1, ABAT, ABCB7, ABCC3, ABCD3, ABCF1, ABHD10, ABHD11, ABHD14B, ABI1, ACAA1, ACAA2, ACACA, ACAD9, ACADM, ACADS, ACADSB, ACADVL, ACAT1, ACAT2, ACBD3, ACBD5, ACIN1, ACLY, ACO1, ACO2, ACOT1, ACOT11, ACOX1, ACSF2, ACSL1, ACSL3, ACSL4, ACSL5, ACSS1, ACSS2, ACTB, ACTN1, ACTN4, ACTR1A, ACTR2, ACTR3, ACY1, ACY3, ADA, ADAM10, ADAM9, ADD1, ADD3, ADH1C, ADH5, ADI1, ADPRS, ADSS2, AFDN, AFG3L2, AGPS, AGR2, AGR3, AHCY, AHCYL2, AHNAK, AIMP1, AIMP2, AK1, AK2, AK3, AK4, AKR1A1, AKR1B10, AKR1C3, AKR7A2, AKR7A3, ALB, ALDH16A1, ALDH18A1, ALDH1A1, ALDH1B1, ALDH2, ALDH3A1, ALDH3A2, ALDH6A1, ALDH7A1, ALDH9A1, ALDOA, ALDOB, ALDOC, ALYREF, AMACR, AMY2A, ANKS4B, ANP32A, ANP32B, ANPEP, ANXA1, ANXA10, ANXA11, ANXA13, ANXA2, ANXA3, ANXA4, ANXA5, ANXA7, AP1B1, AP1G1, AP1M2, AP2A2, AP2B1, AP2M1, AP3B1, AP3D1, APEH, APEX1, APMAP, APOA4, APOL2, APRT, ARCN1, ARF3, ARF4, ARF5, ARFGAP2, ARFGAP3, ARFGEF1, ARFIP1, ARHGAP1, ARHGAP18, ARHGDIA, ARHGEF10L, ARHGEF16, ARL6IP5, ARL8B, ARPC1A, ARPC1B, ARPC2, ARPC3, ARPC4, ARPC5, ARRB1, ASAH1, ASL, ASNS, ASPH, ASS1, ATAD3A, ATIC, ATL3, ATP1A1, ATP1B1, ATP1B3, ATP2A2, ATP5F1A, ATP5F1B, ATP5F1C, ATP5F1D, ATP5PB, ATP5PD, ATP5PF, ATP5PO, ATP6V1A, ATP6V1B2, ATP6V1C1, ATXN2L, BAG6, BAIAP2, BAIAP2L1, BANF1, BAX, BCAP31, BCAS1, BCL10, BCL2L15, BCLAF1, BDH1, BKGD, BLVRB, BOLA2B, BPNT1, BRI3BP, BROX, BSG, BTF3, BUB3, BZW1, BZW2, C1QBP, C1orf116, CA2, CA9, CAB39, CACYBP, CAD, CALM1, CALML4, CALR, CALU, CAMK2D, CAND1, CANX, CAP1, CAPG, CAPN1, CAPN2, CAPN5, CAPNS1, CAPRIN1, CAPZA1, CAPZA2, CAPZB, CARM1, CARMIL1, CARS1, CASK, CASP3, CASP6, CAST, CAT, CBR1, CC2D1A, CCAR1, CCAR2, CCDC47, CCDC6, CCT2, CCT3, CCT4, CCT5, CCT6A, CCT7, CCT8, CD2AP, CD44, CD46, CD47, CD59, CD63, CDC37, CDC42, CDH1, CDH17, CDHR2, CDKN2AIP, CDV3, CEMIP2, CEP162, CERT1, CES2, CFL1, CGN, CHCHD2, CHCHD3, CHCHD4, CHD4, CHGA, CHMP1A, CHMP2B, CHMP4B, CHMP5, CHP1, CIAO2B, CIAPIN1, CIB1, CISD2, CKAP4, CKAP5, CKMT1B, CLCA1, CLIC1, CLINT1, CLPP, CLTA, CLTB, CLTC, CMAS, CMBL, CMPK1, CNDP2, CNN2, CNN3, CNOT12, CNPY2, CNTLN, COG4, COG5, COL17A1, COLGALT1, COMT, COPA, COPB1, COPB2, COPE, COPG1, COPS3, COPS4, COPS5, COPZ1, COQ6, COQ9, CORO1B, CORO1C, CORO7, COTL1, COX4I1, COX5A, COX5B, COX6B1, COX7A2, COX7A2L, COXFA4L3, CPNE1, CPNE3, CPS1, CPSF6, CPT1A, CPT2, CRACD, CRYL1, CRYZ, CS, CSDE1, CSE1L, CSNK2B, CSRP1, CSTB, CSTF2, CTBP1, CTNNA1, CTNNB1, CTNND1, CTSA, CTSB, CTSC, CTSD, CTSE, CTSZ, CTTN, CUL3, CYB5A, CYB5B, CYB5R3, CYBRD1, CYC1, CYCS, CYFIP1, CYP2S1, CYP51A1, DAD1, DARS1, DBI, DBN1, DBNL, DCPS, DCTD, DCTN1, DCTN2, DCTN3, DCUN1D1, DDAH1, DDAH2, DDB1, DDC, DDX1, DDX17, DDX21, DDX39B, DDX3X, DDX46, DDX5, DECR1, DEK, DENND4C, DFFA, DGLUCY, DHCR7, DHODH, DHRS11, DHRS4, DHX15, DHX9, DIABLO, DIAPH1, DKC1, DLAT, DLD, DLST, DMBT1, DNAH6, DNAJA2, DNAJB1, DNAJB11, DNAJC10, DNAJC2, DNAJC3, DNM1L, DNM2, DOP1B, DPM3, DPP3, DPP4, DPP7, DPYSL2, DSG2, DSP, DST, DSTN, DTYMK, DYNC1H1, DYNC1I2, DYNC1LI1, ECH1, ECHS1, ECI2, EEA1, EEF1A1, EEF1B2, EEF1D, EEF1G, EEF2, EFHD2, EFTUD2, EHD1, EHD4, EHHADH, EIF1AX, EIF1B, EIF2S1, EIF2S2, EIF2S3, EIF3A, EIF3B, EIF3CL, EIF3D, EIF3E, EIF3F, EIF3G, EIF3H, EIF3J, EIF3L, EIF4A1, EIF4A2, EIF4A3, EIF4B, EIF4G1, EIF4G2, EIF4G3, EIF4H, EIF5A, ELAVL1, ELMOD2, ELOB, EMC1, EMC2, EMD, EML4, ENO1, ENO3, EPB41L1, EPB41L2, EPCAM, EPHB6, EPHX1, EPHX2, EPPK1, EPRS1, EPS15, EPS15L1, EPS8, EPS8L1, EPS8L2, EPS8L3, ERAP1, ERGIC1, ERH, ERLIN2, ERO1A, ERP29, ERP44, ESD, ESYT1, ESYT2, ETF1, ETFA, ETFB, ETHE1, EWSR1, EXOC2, EXOC4, EXOC7, EZR, F11R, FABP1, FABP2, FABP5, FADS2, FAM114A1, FAM120A, FAM3C, FARSA, FARSB, FASN, FAT4, FBL, FBLIM1, FBP1, FCGBP, FDFT1, FDPS, FDXR, FER1L6, FH, FHL2, FKBP3, FKBP4, FLII, FLNA, FLNB, FLOT1, FNDC3A, FUBP1, FUBP3, FUCA1, FUCA2, FUS, G3BP1, G6PD, GAK, GALE, GALM, GALNT1, GALNT7, GANAB, GAPDH, GARS1, GART, GATM, GBE1, GBP2, GCLC, GCN1, GDA, GDI1, GDI2, GDPD3, GET3, GFPT1, GGCT, GGT1, GHITM, GIPC1, GIPC2, GLB1, GLG1, GLO1, GLOD4, GLRX3, GLS, GLUD1, GMDS, GMPPB, GNA11, GNA13, GNAI3, GNB1, GNB2, GNPAT, GOLGA2, GOLGB1, GOLM1, GORASP2, GOT1, GOT2, GPA33, GPD1L, GPD2, GPHN, GPI, GPX1, GPX2, GPX4, GRHPR, GRPEL1, GSN, GSPT1, GSR, GSS, GSTA1, GSTK1, GSTM3, GSTM4, GSTO1, GSTP1, GTF2I, H1-0, H1-3, H1-5, H2AC17, H2BC17, H2BC18, H3C12, H4C16, HACL2, HADH, HADHA, HADHB, HARS1, HCCS, HDGF, HDHD3, HDHD5, HDLBP, HEBP1, HEBP2, HECTD3, HEXA, HEXB, HGS, HIBADH, HIBCH, HID1, HIP1R, HK2, HKDC1, HLA-A, HLA-C, HMBS, HMGA1, HMGB1, HMGCL, HMGCS1, HMGCS2, HMGN1, HMOX1, HMOX2, HNRNPA0, HNRNPA1, HNRNPA2B1, HNRNPA3, HNRNPAB, HNRNPC, HNRNPD, HNRNPDL, HNRNPF, HNRNPH1, HNRNPH2, HNRNPH3, HNRNPK, HNRNPL, HNRNPM, HNRNPR, HNRNPU, HNRNPUL1, HNRNPUL2, HP1BP3, HPCAL1, HPGD, HPRT1, HSD17B10, HSD17B11, HSD17B12, HSD17B2, HSD17B4, HSD17B8, HSDL2, HSP90AA1, HSP90AB1, HSP90B1, HSPA1A, HSPA4, HSPA5, HSPA8, HSPA9, HSPB1, HSPD1, HSPE1, HSPH1, HTATIP2, HUWE1, HYOU1, IARS1, IARS2, IDE, IDH1, IDH2, IDH3A, IDH3B, IDI1, IGF2BP2, IGF2R, IGFBP2, IK, ILF2, ILF3, IMMT, IMPA1, IMPDH2, INF2, IPO5, IPO7, IQGAP1, IQGAP2, IRF2BP2, IST1, ITGA2, ITGA6, ITGB1, ITGB4, ITIH2, ITLN1, ITPA, ITPR3, IVD, JPT2, JUP, KARS1, KHDRBS1, KHSRP, KIAA1217, KIF4A, KIF5B, KLC4, KPNA5, KPNB1, KRT1, KRT10, KRT18, KRT19, KRT2, KRT20, KRT7, KRT8, KRT9, KTN1, LACTB2, LAD1, LAMP2, LAP3, LARS1, LASP1, LBR, LDHA, LDHB, LETM1, LGALS3, LGALS3BP, LGALS4, LIMA1, LIMS1, LIN7C, LLGL2, LMAN1, LMAN2, LMNA, LMNB1, LMNB2, LMO7, LNPK, LOC102724023, LONP1, LPP, LRBA, LRP1, LRPPRC, LRRC47, LRRC59, LRRFIP1, LSM6, LSM7, LSM8, LSS, LTA4H, LUC7L2, LUZP1, LY75, LYAR, LYPLA1, LYPLA2, LYZ, LZIC, M6PR, MACROH2A1, MAN2A1, MAOA, MAOB, MAP2K1, MAP2K2, MAP4, MAPK1, MAPK3, MAPRE1, MARCKS, MARCKSL1, MARK2, MARS1, MAT2A, MAT2B, MATR3, MAVS, MBOAT7, MCCC1, MCM2, MCM6, MCU, MDH1, MDH2, MDK, ME1, ME2, METAP2, MGAM2, MGST3, MIA3, MIF, MISP, MLEC, MME, MOGS, MPST, MRPL1, MRPL12, MRPL24, MRPL37, MRPL44, MRPS18B, MRPS22, MRPS27, MRPS28, MT-CO2, MTA2, MTAP, MTCH2, MTDH, MTHFD1, MTHFR, MTPN, MTTP, MTX2, MUC1, MUC13, MUC2, MUC5AC, MUC6, MVD, MVP, MYCBP, MYDGF, MYH14, MYH9, MYL1, MYL12A, MYL6, MYO15B, MYO18A, MYO1A, MYO1B, MYO1C, MYO1D, MYO1E, MYO5B, MYO6, MYO7B, MYOF, NAA15, NAGK, NAMPT, NANS, NAP1L4, NAPA, NAPRT, NARS1, NASP, NCBP1, NCEH1, NCKAP1, NCLN, NDRG1, NDUFA5, NDUFA7, NDUFA9, NDUFAB1, NDUFB10, NDUFC2, NDUFS1, NDUFS2, NDUFS8, NENF, NFKB1, NHERF1, NHSL3, NIBAN2, NIPSNAP1, NME1, NME2, NME3, NMT1, NNT, NOG, NOMO1, NONO, NOP56, NOP58, NPC2, NPEPPS, NPM1, NQO1, NSDHL, NSF, NSFL1C, NSUN2, NT5C3A, NTPCR, NUBP1, NUCB1, NUCB2, NUCLEOLIN, NUDC, NUDCD1, NUDT21, NUDT5, NUMA1, NUMB, NUP153, NUP155, NUP98, OAS1, OAT, OCIAD1, OCIAD2, OCLN, ODAD3, OGDH, OLA1, OLFM4, OPA1, OSBP, OTC, OTUB1, OXCT1, OXSR1, P4HA1, P4HA2, P4HB, PA2G4, PABPC1, PABPN1, PACSIN2, PAFAH1B1, PAICS, PAK1, PAK2, PAPSS2, PARK7, PARP1, PARP4, PBDC1, PBLD, PC, PCBP1, PCBP2, PCK1, PCK2, PCLO, PCMT1, PCNA, PCNP, PCNX2, PCYOX1, PCYT1A, PCYT2, PDAP1, PDCD4, PDCD6, PDCD6IP, PDHA1, PDHB, PDHX, PDIA3, PDIA4, PDIA5, PDIA6, PDLIM1, PDLIM2, PDLIM5, PDS5B, PDXDC1, PDXK, PEBP1, PEPD, PEX11B, PFAS, PFDN1, PFKFB2, PFKL, PFKP, PFN1, PGAM1, PGD, PGK1, PGLS, PGM1, PGM2, PGM3, PGRMC1, PGRMC2, PHACTR2, PHB1, PHB2, PHGDH, PICALM, PIGR, PIR, PITPNA, PITPNB, PITRM1, PKM, PKP2, PKP3, PLCB3, PLEC, PLEKHA1, PLIN3, PLOD1, PLOD2, PLS1, PLS3, PLXNB2, PML, PMM2, PMPCB, PNLIP, PNP, PNPO, PNPT1, POF1B, POR, PPA1, PPA2, PPCS, PPIA, PPIB, PPIF, PPL, PPP1CA, PPP1CB, PPP1R2, PPP1R7, PPP2CB, PPP2R1A, PPP2R2A, PPP3CA, PRDX1, PRDX2, PRDX3, PRDX4, PRDX5, PRDX6, PREP, PRKAA1, PRKAR2A, PRKCSH, PRKDC, PRMT5, PRPF19, PRPF3, PRPF31, PRPF4, PRPF40A, PRPF6, PRPF8, PRPS1, PRPSAP2, PRR15, PRRC2C, PRXL2A, PRXL2B, PSAP, PSAT1, PSMA1, PSMA2, PSMA3, PSMA4, PSMA5, PSMA6, PSMA7, PSMB2, PSMB3, PSMB4, PSMB5, PSMB6, PSMB7, PSMB8, PSMC1, PSMC2, PSMC3, PSMC4, PSMC5, PSMC6, PSMD1, PSMD10, PSMD11, PSMD12, PSMD13, PSMD14, PSMD2, PSMD3, PSMD4, PSMD5, PSMD6, PSME1, PSME2, PSPC1, PTBP1, PTGES3, PTGR1, PTMA, PTPA, PTPRF, PTPRK, PUF60, PXN, PYCARD, PYCR1, PYGB, PYGL, PYM1, QARS1, QSOX1, RAB10, RAB11B, RAB14, RAB1B, RAB27B, RAB2A, RAB3GAP2, RAB6A, RAB7A, RAC1, RACK1, RAD23B, RAD50, RALY, RAN, RANBP1, RANBP2, RANGAP1, RAP1B, RAP2B, RAPH1, RARS1, RBBP4, RBBP7, RBM14, RBM25, RBM4, RBM47, RBM8A, RBMX, RBP2, RCC1, RCC2, RCN1, RDH11, REEP6, REG4, RETSAT, RHOA, RMDN1, RNASE1, RNASET2, RNF213, RNH1, RNMT, RNPEP, ROCK2, RPA1, RPL10, RPL10A, RPL11, RPL12, RPL13, RPL13A, RPL14, RPL15, RPL17, RPL18, RPL18A, RPL19, RPL21, RPL22, RPL23A, RPL24, RPL26, RPL27, RPL28, RPL29, RPL3, RPL30, RPL31, RPL32, RPL35, RPL35A, RPL36, RPL36AL, RPL37A, RPL38, RPL4, RPL5, RPL6, RPL7, RPL7A, RPL8, RPLP0, RPLP2, RPN1, RPN2, RPS10, RPS11, RPS12, RPS13, RPS14, RPS15A, RPS17, RPS18, RPS19, RPS2, RPS20, RPS21, RPS23, RPS25, RPS26, RPS27A, RPS27L, RPS3, RPS3A, RPS4X, RPS5, RPS6, RPS6KA1, RPS7, RPS8, RPS9, RPSA, RRAS, RRBP1, RRP12, RSL1D1, RTCB, RTN4, RTRAF, RUVBL1, RUVBL2, S100A10, S100A11, S100A14, S100A4, S100A6, SACK1B, SACK1H, SAE1, SAFB, SAMM50, SAP18, SAR1B, SARNP, SARS1, SART1, SART3, SCARB2, SCD, SCFD1, SCIN, SCP2, SCRIB, SCRN1, SDHA, SDHB, SEC13, SEC16A, SEC22B, SEC23A, SEC23B, SEC24A, SEC24C, SEC24D, SEC31A, SEC61A1, SEC61B, SEC63, SELENBP1, SEPTIN11, SEPTIN2, SEPTIN7, SEPTIN8, SEPTIN9, SERBP1, SERPINB1, SERPINB5, SERPINB6, SERPINB9, SERPINH1, SET, SF3A1, SF3A3, SF3B1, SF3B2, SF3B3, SFN, SFPQ, SFXN1, SGPL1, SH3BGRL, SH3GL1, SH3KBP1, SHMT1, SHMT2, SHROOM3, SHTN1, SI, SIAE, SIGIRR, SKIC2, SKP1, SLC12A2, SLC12A7, SLC16A1, SLC16A3, SLC25A10, SLC25A13, SLC25A24, SLC25A3, SLC25A4, SLC25A5, SLC2A1, SLC4A4, SLC5A1, SLC67A1, SLC6A8, SLK, SMARCA5, SMC1A, SMC3, SMIM24, SND1, SNRNP200, SNRNP70, SNRPA, SNRPB, SNRPD2, SNRPD3, SNRPF, SNU13, SNW1, SNX1, SNX12, SNX2, SNX4, SNX6, SON, SORD, SPAG9, SPINT1, SPR, SPTAN1, SPTBN1, SPTLC1, SPTLC2, SQOR, SRI, SRP54, SRP68, SRP72, SRP9, SRPRB, SRRM1, SRRM2, SRRT, SRSF1, SRSF11, SRSF2, SRSF3, SRSF5, SRSF6, SRSF7, SRSF9, SSB, SSBP1, SSR1, ST13, ST14, STAT1, STAT3, STAU1, STIM1, STIP1, STK24, STK39, STMN2, STOML2, STRAP, STRN3, STT3A, STX7, STXBP2, STXBP3, SUB1, SUCLA2, SUCLG1, SUCLG2, SUGT1, SULT1A3, SULT1C2, SUPT16H, SURF4, SYAP1, SYNCRIP, SYNGR2, SYNJ2BP, SYTL4, TACSTD2, TAGLN2, TALDO1, TARS1, TBC1D8B, TBCA, TBL1XR1, TCEA1, TCERG1, TCOF1, TCP1, TECR, TES, TF, TFAM, TFF3, TFRC, TGOLN2, THEM6, THRAP3, TIMM44, TIMM8B, TIPRL, TJP1, TJP2, TKFC, TKT, TLN1, TM9SF2, TM9SF3, TMA16, TMC5, TMED10, TMED5, TMF1, TMOD3, TMPO, TMX1, TNPO1, TOMM5, TOMM70, TOP1, TP53I3, TPD52, TPD52L2, TPI1, TPM1, TPM3, TPM4, TPMT, TPP2, TPR, TRAM1, TRAP1, TRIM16, TRIM25, TRIM28, TRIR, TSC22D1, TSFM, TSG101, TSN, TSNAX, TSPAN8, TST, TTC38, TTLL12, TUBA1B, TUBA4A, TUBB, TUBB4B, TUFM, TWF1, TWF2, TXN, TXNDC17, TXNDC5, TXNL1, TXNRD1, U2AF1, U2AF2, U2SURP, UBA1, UBA3, UBA6, UBAP2L, UBE2K, UBE2L3, UBE2N, UBE2V2, UBE2Z, UBQLN1, UBR4, UBXN1, UBXN4, UCHL3, UCHL5, UFL1, UGDH, UGGT1, UGP2, UGT1A1, UGT2A3, UGT2B17, UPF1, UQCRB, UQCRC1, UQCRC2, UQCRH, USH1C, USO1, USP14, USP15, USP5, USP7, USP9X, VAMP8, VAPA, VARS1, VASP, VAT1, VBP1, VCL, VCP, VDAC1, VDAC2, VDAC3, VIL1, VILL, VNN1, VPS13C, VPS26A, VPS28, VPS35, VPS37B, VPS4B, VSNL1, VTA1, VWA5A, WARS1, WASF2, WASHC2C, WASL, WDR1, WDR11, WIPF2, XPNPEP1, XPO1, XPO7, XRCC4, XRCC5, XRCC6, YARS1, YBX1, YES1, YKT6, YWHAB, YWHAE, YWHAG, YWHAH, YWHAQ, YWHAZ, ZC3H18, ZFP91, ZRANB2, ZYX
